Paper: PMC9669989
Gene lists read by software from the paper's tables and supplementary files (Rummagene). Names were converted to human gene symbols, whatever the organism studied; row order is not kept.

Column: cxp-0008-0035.nxml--Locus
Caption: by aggregated tissue-phenotype association analysis are implicated in cognitive and behavioral phenotypes (See Table **4**)  Prior evidence for genes implicated by aggregated tissue-phenotype association analysisSEPTIN2ZNF304SSPOPLY75MTRF1LCCDC66PPIECIAO3RRP7ASLC7A9RPL36ALFOXN2MTERF4RPS23GMNTERV3-1APIPCOA5HLA-B
Genes (17): APIP, CCDC66, CIAO3, COA5, ERV3-1, FOXN2, HLA-B, LY75, MTERF4, MTRF1L, PPIE, RPL36AL, RPS23, RRP7A, SEPTIN2, SLC7A9, ZNF304
